Gene lists read by software from the paper's tables and supplementary files (Rummagene). Names were converted to human gene symbols, whatever the organism studied; row order is not kept.

Genes (418): PTCH1 PAX5 GATA1 PIM1 ELN BRCA1 PCM1 SF3B1 TCEA1 ZNF521 SMARCB1 CREB3L1 PRRX1 PICALM ETV1 TCL1A MECOM SYK CD79B AFF3 H3-3A PPP2R1A TLX1 TFPT CIC FOXO3 YWHAE EIF4A2 MYCN HSP90AA1 NF1 PPARG MSH6 RALGDS NSD1 CREB3L2 TCF12 HMGA1 DEK NACA SRSF3 MYH11 LASP1 COL1A1 NOTCH1 PRKAR1A FOXO4 GAS7 KIAA1549 IGL HOXD13 CREBBP TFEB BCL11A GMPS EGFR WIF1 KDSR WT1 APC PRCC PRDM1 HLF HOXA9 FOXO1 MDM2 TRA ACSL6 KDM6A TAL2 ZBTB16 TP53 SEPTIN5 ABI1 EML4 EZH2 ALDH2 EZR TET2 AFF1 PTEN MYCL HMGA2 RMI2 NR4A3 NTRK1 CBFB MLLT6 FUS MLF1 CLTCL1 BIRC3 PAX7 TRIM27 SMARCA4 PDGFB THRAP3 JAZF1 MLLT1 NKX2-1 IKZF1 MED12 CDK6 SS18L1 TNFRSF14 CDKN2C PDE4DIP MLLT3 TRB CD79A ELF4 CDK12 FOXP1 OLIG2 ASPSCR1 AKAP9 ARHGEF12 PER1 CRTC1 PTPN11 DUX4 RUNX1T1 CDX2 TPM4 GATA2 HOXA11 TRD MYB FOXL2 TMPRSS2 SET KDM5A H4C9 AFDN PDGFRA RPN1 BCR CD274 NPM1 CEP43 LPP NRAS PBX1 HOXA13 TSHR KMT2A PAFAH1B2 DDX5 DNMT3A GNAQ EWSR1 ETV6 MYH9 CBLC ARID1A MUC1 ATF1 SS18 DICER1 TFE3 MN1 IDH1 CCNE1 BCL10 HSP90AB1 SUZ12 IL21R TPR SLC45A3 LCK BRAF RARA ARID2 FCGR2B GOLGA5 NSD2 MAF GNA11 MEN1 BRD4 MRTFA LMO1 KTN1 DAXX STK11 PCSK7 ABL2 GATA3 CHN1 RUNX1 HNRNPA2B1 CDC73 OMD CAMTA1 CYLD NIN CDH11 GPHN ERBB2 WDCP SFPQ SMO RET CRTC3 JUN TNFAIP3 KLF6 FLI1 CDH1 NUMA1 ALK LRIG3 FBXW7 FLT3 TAL1 PATZ1 MAP2K4 USP6 FSTL3 MALT1 TFRC NUTM2B SNX29 RAP1GDS1 FIP1L1 MLLT10 HOOK3 FGFR2 TRIP11 KIF5B MPL KRAS ECT2L SDC4 PIK3R1 MDM4 NFKB2 HRAS NFIB MSN HOXD11 REL LIFR PHOX2B MNX1 SUFU TTL BCL6 SSX4 SOX2 DDX6 FGFR1 ZNF384 JAK3 KDR MAML2 PLAG1 BCL11B SMAD4 KMT2C CRLF2 ASXL1 ATM TRIM24 RB1 FUBP1 NONO CBL COX6C PML CCDC6 NUTM2A FBXO11 ELK4 SRGAP3 ABL1 SSX2 ELL SH3GL1 MTCP1 BCL2 BTG1 ROS1 ZNF331 U2AF1 ERG ATIC BAP1 PAX8 AKT2 CTNNB1 FEV BCL9 CCND1 NCOA1 PBRM1 SSX1 CARD11 EPS15 MSH2 RHOH CDKN2A LMO2 RAD51B CHIC2 RPL22 MSI2 ID1 CBFA2T3 NTRK3 TCF7L2 NCOA2 BCL7A PRDM16 TENT5C RANBP17 VTI1A CREB1 PSIP1 SOCS1 HIP1 DDX10 ZRSR2 IL6ST LHFPL6 NUP214 KDM5C BRD3 MYC NUTM1 IRF4 BCL3 CIITA POU5F1 IL7R ITK IL2 MYD88 TNFRSF17 MLH1 CARS1 HOXC13 KAT6A AKT1 NCOA4 VHL DDIT3 JAK1 ACKR3 CHCHD7 FAS CNBP LCP1 JAK2 IDH2 KIT FNBP1 IGK TAF15 TFG KAT6B BCOR XPO1 CLTC WWTR1 DNM2 NFE2L2 PAX3 SLC34A2 CANT1 LYL1 SETD2 FGFR3 ARNT MET TCF3 ATRX SRSF2 TLX3 RBM15 FHIT PHF6 POU2AF1 CBLB GOPC P2RY8 CCND2 ETV5 ACSL3 NSD3 ZMYM2 HOXC11 HNF1A PIK3CA TRIM33 NF2 SEPTIN6 GNAS CD74 NUP98 ETV4 CCND3 MAFB BRCA2 TOP1 KLK2 CCNB1IP1 HEY1 EP300 NOTCH2 PDGFRB TPM3 MITF CEBPA RAF1 NDRG1 EBF1 HERPUD1
Column: gm534-S1.xls-Table_S8-Table_S8_Gene_symbols_of_the_mapped_genes_with_a_somatic_cancer_mutations_in_the_COSMIC_database
Caption: data were downloaded from the Gene Expression Omnibus that met the following criteria on 3**1**  Additional file 1: Table S1Manual classification of all traits and diseases in the GWAS catalogue. Table S2. Gene symbols of all mapped genes that harbor at least one disease-associated SNP corresponding to a disease trait. Table S3. All pathways for all the GWAS genes reported by IPA. Table S4. All KEGG pathways for all the GWAS genes. Table S5. Ingenuity pathways for the GWAS genes with any non-immune trait. Table S6. Gene symbols of all genes harboring at least one disease-associated SNP in the corresponding linkage disequilibrium block. Table S7. Ingenuity pathways for the genes in Table S6. Table S8. Gene symbols of the mapped genes with a somatic cancer mutation in the COSMIC database. Table S9. Ingenuity pathways for the genes in Table S8. Table S10. Gene symbols of the mapped genes within the OMIM database. Table S11. Ingenuity pathways for the genes in Table S10. Table S12. Statistics of all eight T-cell diseases. Table S13. Descriptions of the pleiotropic module genes. Table S14. Ingenuity pathways for the genes in Table S13. Table S15. Knockout mice phenotypes of the pleiotropic module genes. Table S16. Statistics of median degree preserving randomization of the enrichment of GWAS genes, biomarkers, therapeutic targets, cancer genes, immune mice knockout genes and pleiotropic module genes. Table S17. Nominal P-values for disease association in original GWAS of MS for all measured SNPs of the pleiotropic module genes. Table S18. Analysis of all druggable interactions between the pleiotropic module genes. Table S19. Drugs significantly associated with the expression of the pleiotropic module genes. Table S20. Ingenuity pathways for the GC-perturbed genes. Table S21. Ingenuity pathways for the genes differentially expressed in low responders of natalizumab treatment. Table S22. Identified disease modules for each of the studied diseases  Click here for file

Genes (415): VTI1A FEV PHOX2B BTG1 KDR CTNNB1 RAD51B TNFRSF17 CEBPA EWSR1 MYH9 TOP1 FOXO3 PRRX1 BCR ECT2L HMGA2 EZH2 NF2 HMGA1 POU5F1 PCSK7 SSX1 KIF5B ELF4 RALGDS FBXW7 HOXD13 AFDN FGFR2 MITF SDC4 ABL2 JAK1 NUTM1 MLLT3 ZRSR2 NRAS HNRNPA2B1 PML PIK3CA CDX2 SLC34A2 NKX2-1 PSIP1 TNFRSF14 NTRK1 GPHN NR4A3 MSI2 KMT2C FLT3 FBXO11 ABI1 CNTRL NUP214 BCL2 NUMA1 RB1 RUNX1 GNAS PATZ1 MYCN ETV1 KMT2A ITK CREBBP HERPUD1 PTCH1 IGK COL1A1 IDH2 BCL11A LIFR KRAS BRAF ZBTB16 BCL9 XPO1 PDGFB HLF YWHAE ACKR3 CREB3L2 CCNB1IP1 MNX1 RUNX1T1 TP53 CAMTA1 CHIC2 CLTC MLF1 ETV4 FOXP1 DDX5 KDM5A PRKAR1A KMT2D RET NTRK3 ARID1A HOXC13 SUFU CHN1 TMPRSS2 ACSL3 ASPSCR1 HOXA9 HIP1 CCND2 HRAS SUZ12 RPL22 ARNT RMI2 CBFA2T3 NFKB2 MTCP1 ATIC CDC73 PICALM MLH1 AFF3 APC ATRX KDM5C HOXA11 PDGFRB CD74 DNMT3A ELK4 DDX6 P2RY8 PLAG1 LHFPL6 IL7R PDE4DIP MYD88 TCF3 CCND3 TFG ETV5 SOX2 NUTM2B TRIM27 SS18L1 EZR SRSF2 THRAP3 GNA11 SS18 HOXA13 SFPQ CDKN2A GOPC FNBP1 IGH COX6C FOXL2 TSHR KAT6A TFPT SEPTIN9 TRIP11 PRCC FUBP1 RAF1 CNBP POU2AF1 CIITA NFE2L2 SMO ATM SNX29 CDH11 RAP1GDS1 BCL10 ATF1 DAXX ZNF384 ARID2 MUC1 NFIB NSD1 WDCP SMARCA4 IRF4 ALK NCOA4 KAT6B BCL6 GOLGA5 TCF7L2 OMD OLIG2 BIRC3 MLLT6 SRSF3 ARHGEF12 TLX1 CBFB CREB3L1 KLK2 EIF4A2 ELN BCL11B MYB CIC IL6ST NUTM2A TFE3 CCNE1 RANBP17 SLC45A3 CCDC6 CDKN2C JAK2 RPN1 CBLB RARA SMAD4 TFEB PAFAH1B2 FHIT FAS FLI1 MEN1 BRCA1 AFF1 TCEA1 TTL ELL NCOA2 MYC MED12 MAFB ZNF521 MDM4 NDRG1 DNM2 PRDM1 GNAQ SMARCB1 AKAP9 FOXO4 KDM6A LMO1 TENT5C ETV6 PIM1 MYH11 PCM1 TRA NSD3 CARD11 LPP KLF6 JAZF1 MDM2 SETD2 CDH1 BCL7A MALT1 LCP1 PIK3R1 VHL KTN1 TAL1 CBL RBM15 IKZF1 RHOH LRIG3 PRDM16 PAX8 WT1 BRD4 WWTR1 PAX3 NF1 GATA2 PER1 MAML2 FSTL3 PAX5 EPS15 CHCHD7 TNFAIP3 IGL ERG MAF BRCA2 FGFR3 NPM1 SYK SOCS1 KIAA1549 TPR TRIM24 ERBB2 ZMYM2 FCGR2B NOTCH2 TRB TAF15 MRTFA JAK3 TLX3 LMO2 REL DDX10 PTEN NIN HSP90AB1 PAX7 CRTC1 EP300 TPM4 TET2 BRD3 MPL TCF12 USP6 ACSL6 TPM3 MET KDSR MSH2 TAL2 ALDH2 GATA3 SEPTIN5 IL2 STK11 PPARG KIT DEK AKT2 GAS7 FOXO1 HNF1A BCL3 IL21R CRTC3 CDK12 NCOA1 FGFR1 MSH6 CD274 CEP43 CRLF2 MLLT10 BCOR IDH1 PTPN11 PDGFRA PBRM1 HSP90AA1 LCK U2AF1 NONO SH3GL1 BAP1 NACA SRGAP3 NUP98 MECOM CYLD MN1 CBLC JUN GATA1 CD79A WIF1 AKT1 HEY1 CD79B MLLT1 TRIM33 MYCL HOXC11 ASXL1 PPP2R1A SEPTIN6 CDK6 SET FUS HOOK3 DDIT3 NOTCH1 ZNF331 LYL1 CREB1 PHF6 DICER1 NSD2 CARS1 CCND1 EGFR SF3B1 LASP1 HOXD11 MAP2K4 ROS1 EBF1 PBX1 CLTCL1 EML4 ABL1 CANT1 GMPS MSN TCL1A FIP1L1 TFRC
Column: gm534-S1.xls-Table_S8-Unnamed_1

Genes (158): ITGB3 ITGAM RAF1 CASP3 EGFR IL4R VEGFA MAPK3 EGF SRC CSK SMAD3 GRB10 SPI1 IL2RB MTOR BCR AR STAT3 JAK1 IGF1R PTPA EP300 NCOR1 CD4 TNFSF10 MAX PIK3CD EPOR FOXO3 IL6ST RAC1 AKT1 GRB2 BCL2 IKBKB GATA3 SP1 STAT1 KDR IL18 NFATC3 HRAS PLCG1 CD19 BAX MAPK1 JUN SHC1 CBLB CDC42 HIF1A IRS2 XIAP INSR CEBPB CDKN2A MAPK8 ETS2 ETS1 CCND1 PTGS2 REL GNAI2 BIRC3 CXCL8 IKBKG IL2 BRCA1 TP53 PIK3R2 NGF SMAD7 CTNNB1 CRK RUNX2 IL6 IRS1 CRKL HDAC9 TRADD CD8A RUNX1 PTPN1 PTK2 PIK3R3 PRKCZ NFKBIA PIK3CA SMAD1 PRKCE PTPRC RELA TNF ZHX2 TNFRSF1A CD44 SMAD2 FADD CD79A ICAM1 IFNG PRKCD BCL2L1 KITLG MDM2 TYK2 NOS3 ITK ESR1 MAPK14 AKT2 FOXO1 IL4 MYB LCK RIPK1 CD40 FYN SYK NCK1 ERBB2 ITGB1 HDAC1 KIT PTPN6 CD69 PRKCA PTEN PIK3R1 CREB1 SUPT20H CSF2 TNFSF11 NFKB1 IGF1 FOS VAV1 LEF1 JAK2 NR3C1 ITGB2 ZAP70 UBA52 PTPN11 HDAC3 CD28 MET MMP9 MYC GATA2 CREBBP JAK3 SMAD4 SOS1 CBL ARHGEF7 PRKAR2A
Column: gm534-S1.xls-Table_S13-Unnamed_1

Genes (148): AKT2 RELA GATA3 HDAC3 TNFSF11 PRKAR2A SMAD4 STAT1 CREB1 STAT3 NCOR1 CCND1 KITLG PRKCD IGF1 FADD BCL2 CDC42 FOXO3 CBLB RUNX2 SPI1 MAX IRS1 NR3C1 FOXO1 GATA2 PIK3CD TP53 BCR SMAD3 TNFSF10 CD40 MAPK3 TYK2 PLCG1 SHC1 CRKL PTGS2 PTK2 CBL EGFR ITGB1 MYC INSR PTPN6 CEBPB KDR LCK NOS3 MYB FYN SMAD2 GRB10 PRKCZ JAK3 SMAD7 IFNG AKT1 NFKB1 SYK MAPK14 IL4R SP1 IKBKB ETS1 IL4 CSF2 PIK3CA HDAC9 BCL2L1 NFATC3 CDKN2A IRS2 ARHGEF7 PTPN1 PIK3R1 IL6 ERBB2 VEGFA ESR1 JAK1 IL2RB MDM2 GNAI2 PTPA PTEN MAPK1 EGF CASP3 CD44 CRK CD8A RIPK1 NFKBIA CD28 IGF1R IL18 PIK3R3 RAC1 IL6ST CREBBP CD69 ITGB2 MAPK8 PRKCA ITGAM ETS2 CXCL8 BRCA1 FOS LEF1 BAX EP300 ZHX2 PRKCE HIF1A PTPN11 SMAD1 NGF CSK BIRC3 REL GRB2 CTNNB1 RUNX1 PIK3R2 JUN ICAM1 JAK2 NCK1 CD4 IL2 VAV1 SUPT20H SRC MET ITGB3 KIT TNFRSF1A TRADD ZAP70 ITK PTPRC MTOR SOS1 RAF1 MMP9
Column: gm534-S1.xls-Table_S17-Unnamed_3

Paper: PMC4064311
